Gene lists read by software from the paper's tables and supplementary files (Rummagene). Names were converted to human gene symbols, whatever the organism studied; row order is not kept.

Genes (1118): FANCM, PALLD, TRAP1, PEX2, DIRAS2, CAVIN2, EPHA8, RRM2, MAP3K4, THSD7A, PPP1R16A, RSRC1, DOK4, UPK3B, GUCA2A, NPLOC4, AKR1A1, GNAL, DLGAP2, RBM22, IL11RA, AOPEP, ERRFI1, OSR2, PPM1A, STRA8, RUNX2, GNG12, NR3C2, SLC30A2, GPR107, CNOT1, SMARCA4, ITGA6, PDPN, DCLK1, ZNF106, PAX6, MT1A, TP73, SYT7, DNM2, ACADL, HOXA7, YBX2, HOXB7, COL16A1, DACH1, SAMD7, IL1R2, RFPL2, PHKA2, ZC3H13, GARIN1B, PLA2G3, HSBP1L1, HDAC9, FRAS1, SOWAHB, CBR1, SH3BP2, TSC2, NCK1, TTLL4, NELL1, CCDC196, WASHC2A, PLB1, SLC35D2, ZNF775, GIGYF1, KLHL12, HBA2, GLT8D2, SPTBN1, HNRNPU, GRAMD4, SYNPR, NECAP2, PITX2, TYMP, FOXD3, ATF3, LOC391322, TMEM219, GPR160, CALB1, ARID3C, C10orf105, IER3, IGF1, FN1, SLC12A8, COL3A1, SLC45A4, PYCR2, CDK5, NOTCH4, ATN1, GAREM2, SRGAP1, KMT2E, TSPEAR, IKBKG, CNBP, GNMT, ICAM4, PTHLH, MAP4, ZPLD1, DHX34, NADK, SLC39A4, LYSET, DNASE1, MAML3, CALM1, TMEM237, ENO1, SNX30, TPRA1, CYS1, GSN, ACTRT3, FSTL4, PCDH20, AFF1, PRKCZ, SRP68, ARHGEF10L, ABHD10, LPIN1, ZNF273, TNK2, MALL, ABCC3, IGF2BP3, FOXN4, ADGRL2, CTNNB1, NDST2, DIRAS3, FOXH1, VASN, LPCAT2, TANC1, PHKG1, CCDC158, CD200R1, OMD, TMEM131L, CLCNKA, COLEC11, TRAF5, PLXNA4, KIAA0825, ZFHX4, PPL, ARID3B, FAM193A, EIF4E3, NKX3-2, ANKAR, ATXN2L, PIP5KL1, CDC7, ESYT2, ZMIZ1, TTC21A, MIDEAS, HOXA10, SLC22A31, SET, UPP2, NUMB, DLX2, ACOT1, SMAD6, PPP2R5A, PAQR8, NRG1, GRB14, GSTT1, TBX20, WDR97, RBM33, ERC2, PAPLN, GSE1, TFAP2B, ITPRIP, DNHD1, GPR3, CINP, CEP78, PCNX4, FABP5, TRA, AGXT, CORT, NKX1-2, COL1A2, VARS1, SLMAP, CCDC88C, CCDC30, POM121C, EHD1, CCDC7, SREBF1, NBEA, ATXN7L2, THNSL2, PTBP2, SIX3, KLRG2, RAB3IL1, NCAM1, HSD17B8, DLX1, IL1A, KCNMB2, MAP7D1, DMRTA2, STPG1, MORC1, GSTT4, ENAH, WDHD1, EBF3, ANXA2, TMCC1, FSCN2, EMSY, SIX2, GDF7, PLXNA2, DYNC1H1, CHD1, ITGA2, ZNF319, RASGRF2, TRIM36, FYCO1, ZBTB7C, CMTM2, SPRY4, SHTN1, BBX, EPHX1, TBC1D31, PPM1L, S100A14, HES2, DOCK4, ADAMTS18, SLC9B1, SLC6A20, FAM156A, LYST, EIF4G1, PROK2, DZIP1, ST3GAL2, CPS1, ALDH1A2, CYP2J2, HOXA4, SKOR1, CASP4, GTPBP10, PBRM1, CALD1, CCDC88A, COL9A1, MATCAP1, KRTAP23-1, PRR23A, KLHL41, SACK1E, HOXD9, GLRX3, NFAM1, PMPCB, GREM1, GUCA1C, VDR, C14orf39, HBA1, CFLAR, KLHL30, TGFBR3, ARHGEF1, TRAK1, EIF2AK4, CNOT12, TMEM201, STMN1, DNAH11, CIROZ, RGS6, KIF21A, PDE1A, VILL, ZC2HC1C, RUNX3, HEATR1, GPER1, PHOX2B, TM4SF4, CCL28, PSEN2, MSS51, TOMM20L, CSK, PMP22, BSCL2, SFXN5, ZNF496, GNAI2, SPDYA, FAAP20, PAXIP1, IQUB, OGN, SEPTIN9, ARFGAP2, MAP4K5, VAX1, CENPM, FGF3, SIAH1, SULT1C2, COBLL1, ANKUB1, SLC25A34, ITPR1, EOGT, KATNIP, GPC5, CCK, PRMT2IP, NRCAM, SPIDR, LDHA, PSAPL1, MGMT, REDIC1, SORCS2, KRT86, SSMEM1, LHX9, CALML6, ACOT4, PPIC, FOSL2, PAMR1, CEP128, KLF5, BEND6, CEP41, DST, INTS11, NUP210, PDE11A, CDH23, MIA2, HOXC9, BRF1, HOXC11, KCNN4, MPPED1, RPL4, RAPGEF4, DBX1, LDLRAP1, IL38, FAM47E, AGMAT, HSPA2, DLG1, CYBC1, GATA2, ARHGEF7, STON2, KCTD14, DAGLB, LAMA3, SLC19A1, ZIC4, PLCH2, TMEM63B, MMP28, RNF43, PROSER2, RTN1, RPS6KA1, ZNF598, RPL9, MYO3B, NSD2, DMRT3, SEMA4C, PAN3, VSX2, AGAP4, CASP7, KCTD1, IFT80, ACAD10, GBX1, YWHAH, MEIOB, HOXC10, MOXD1, DLX5, CTBP1, TRA2B, MYL1, GPT, MOB2, ZNF423, TBC1D5, NRN1, OPLAH, CDC42BPA, FER1L5, STC1, GLYCTK, FBXW5, NAP1L4, ZBED2, AGAP3, LY6G6D, ECE1, C15orf62, TRIM43B, HS6ST3, GNPNAT1, GRB7, KCNK1, ADD3, MYPN, SNX13, RBM20, PCK1, AJUBA, LMX1B, STMN2, NOXRED1, VAX2, MPP4, ASXL2, POSTN, AHNAK2, BMX, FMNL3, TBX4, SCPEP1, ADD1, E2F6, USP45, MECOM, ENTPD8, FREM1, DOCK9, SPATA12, FAM107A, ENTPD6, CTBP2, GSS, SLC39A13, CLK3, SEPHS1, NOX3, RAPGEFL1, MAST2, TESK2, DACT1, NAALADL2, MAP4K4, FOXE1, RASSF9, GJB2, SEC23A, FLRT1, MAGI3, NAPRT, BAG5, MAPKAP1, RGS22, PATJ, EMX1, ASB11, NMNAT2, HBP1, PNPLA7, NEURL3, SNAI3, AMPD2, HOXC6, SERP2, KIAA0319L, SYNE2, TIPIN, ZAR1, TCF7, INPP4B, EOMES, SERTAD2, ANKRD22, ANK3, TBC1D9B, TRAF1, UTRN, FOXG1, PRKRIP1, HIC2, TCAP, MAP1LC3A, MEOX2, STARD13, CHRNA3, SMPD4, CDS1, SIPA1L1, PRR14, CLCC1, ACRBP, CCND1, TNS1, MEGF6, SLC28A3, NSMF, LZTR1, HYDIN, FRYL, UTP14C, PAPOLG, PIGT, SEMA3B, SEC24D, ECI2, DHRS4L2, VGLL4, TNIP1, RANBP1, SNX31, CDC42BPB, INHBE, CALML4, PTPN3, DAPK1, PCDHA9, MYOF, HIPK1, PAM, GABPB2, BRSK2, MGAT5, GATA4, TUBGCP6, SLC44A3, PRRT3, SCIN, DLX6, TBX2, ARTN, LARGE2, GLI2, PCDHGC3, HNRNPK, AGO1, HILPDA, GPR68, MPHOSPH8, HNRNPA3, ASB2, ZIC2, KDM6A, SPATA13, CAPS, NSUN5, ADAM32, ANKS1A, TC2N, SLC25A25, HOXB5, SYPL2, ZFAT, AGTR1, UGGT2, GTF2F2, KANK4, FOXD4L3, TTC22, TGFBI, CDCA4, NIPBL, TANK, SMO, CECR2, SLC12A1, MYLK, ASS1, ACSF3, ATP11A, TMOD3, CTRC, CYFIP1, SHROOM3, NUMA1, MKNK2, GRHL3, S100G, SPICE1, BAZ2A, ZIC1, BCOR, ABHD16A, LAMA2, SPMIP6, ALX1, EPHA6, FNBP1L, CNNM4, IQSEC2, NAV2, NHSL3, IKZF3, MRPS31, DIP2B, ACTA2, SHOX2, CAMP, TRIP6, PLEKHG5, BCAR3, FGL1, GRB10, DOCK1, CDK10, THSD7B, TBC1D2B, PRICKLE3, SIX6, HOXD11, PKD1L2, SOX14, METAP1, EN2, SLC2A10, SYMPK, TRIML2, OR13C2, IFT122, FOXI3, REPIN1, GJA3, IL1B, FTCDNL1, PHRF1, PCBP4, CEL, KLRK1, UACA, HIVEP3, NWD2, PTPRF, PAWR, OVOL1, ENOX2, HOXB4, DRC1, NFYC, SLC26A5, SLC35G2, WDPCP, DDIT4L, PSMD2, PTGS1, IGHMBP2, SCN1A, VSNL1, STK25, FOXB2, TLE5, RASSF2, RGL3, TFAP2A, JRK, NUB1, FLRT2, PLEKHG3, NOP14, NEUROG1, SLC16A12, AIF1L, NEK2, SIX1, RETREG1, ATXN7, PCNT, SPTAN1, MTF2, DTX2, OBSL1, NIPSNAP3A, TMTC4, HOXC4, RELN, SKAP2, CHN2, SSH1, LHX8, AP1S1, TNRC6A, PSMC1, DOK7, OBI1, OC90, MSH2, LRRC31, MTA1, LOX, OLIG3, NKX2-3, RGS3, NPNT, COL8A1, PDZRN3, S100A16, ZIC5, MED15, CCDC174, PRDM13, TICAM2, RP1L1, LTO1, FHAD1, SLC13A1, NCR2, COL18A1, DMP1, MYORG, NEK9, LDB3, CKMT2, SIGIRR, ODF2, GFI1, DENND3, PERP, DCAF4L1, ANKRD44, TSLIG3A, MGST2, LBX2, MTHFR, SEMA3C, BARX1, SNTG1, BST1, CLTCL1, HK2, EGLN1, MCM8, ZMIZ2, AHDC1, LRRC37A3, LTBP1, CYP21A2, ADPRHL1, SDCCAG8, EDC4, BARHL2, LMO2, IGF2BP1, TFAP2C, CLIC3, FOXO1, LCP1, LY6K, SMAD3, TTLL10, PLEKHD1, KANK2, SMKR1, LIPG, DORIP1, FMN1, OSBPL3, S100A3, INTU, AHNAK, ANKHD1-EIF4EBP3, SH3TC1, POLR2J3, EMB, KDM7A, ADCY4, GAK, KIF26A, VIT, HMX2, GPD2, CASZ1, GRAMD1A, EPB41, SCYL3, HBM, IFITM1, ATP1A2, SENP3, TEX22, SPON2, GLDN, CDCA7L, GDPD3, WNK2, PRR35, MED16, KIAA1217, DYNC1I2, KCNA7, MPDZ, ABLIM1, IQCK, IL17RD, HOXC12, PLXNA1, ZNF865, EIF4G3, BACE2, CUL7, XKRX, RFTN1, TGFBR2, GGACT, MPPED2, ZNF280D, RABL6, VPREB3, KTN1, MELTF, ZFYVE21, NDST1, TMEM250, PLS3, U2SURP, CREB3L2, KLF7, IRF8, BNC2, SUSD2, C3orf52, ZNF410, LAMB4, FAM178B, MOCS1, DIPK1B, C14orf180, ACP3, NCOA1, ROBO2, HAUS6, DDI2, PLEC, PILRB, EFCAB6, SLC41A3, CAPG, LCN12, RBM25, MED24, ZFHX3, PCNX1, ITM2B, TMPPE, TKT, ARID1B, UNCX, PRKCH, UNC5B, CFAP46, HOXB13, JSRP1, HEY2, CPA2, CCDC102B, CHERP, AMBRA1, CNOT10, ZBTB48, MTUS1, MIB2, TNK1, ISL2, CMIP, CEP97, KLF14, ABCB5, PTRH1, YAP1, FMO1, IGIP, C19orf33, SSH3, DEF6, KRTAP10-3, HAND1, PIK3CB, JAK1, MGP, TSKU, SPTB, DAAM1, FAM131C, ROBO1, ITSN1, CYP1B1, MS4A8, TGM1, CHRNA9, COQ8A, CPNE4, MAP3K13, DOK5, ARID4B, GUK1, CHST15, LEF1, ANXA11, GNAT2, C1orf53, JDP2, FMO4, CDHR3, SLC35F6, GRPR, DMC1, KALRN, FOXD4, SP8, NBPF9, RRP1, NISCH, SLC15A2, MCCC2, GRIPAP1, ARHGAP24, EIF4EBP3, SPATA7, SATB2, ARX, FGF4, RAP1GAP, WDR91, ST6GALNAC6, SASH3, CLDN17, HOXA9, ARHGAP29, IFRD1, CYB5R3, HOXC8, SIDT1, LMBRD1, NKX6-1, EPHX2, KAZN, DPF3, RCC1L, SOSTDC1, DSP, PIWIL2, TRABD2A, MICAL2, DGKD, SPX, STK3, FABP9, EML5, LOXL4, GNB2, CRYBG3, GSC, ZNF839, ARHGEF19, ATP8B1, LRCH4, MYO5B, ATP6V1B1, BOC, OR13C5, UPF1, SCX, MTMR1, MAP7D3, PARP10, CLDN4, BANK1, BCAS3, TDRD3, GCK, ATP11B, SVIL, LYVE1, PRDM12, PTPN6, ERCC6, PADI3, SACK1A, HMX3, LGALS12, GATA3, CYREN, CLASP1, TMEM40, GYPA, EN1, SPECC1, DCAF4, USPL1, ATAD3B, EPHB4, CRPPA, PAX2, RALGDS, AHCYL1, C1orf216, RHBDF2, PAX7, SCT, PPP4R3A, ZNF385B, PLAUR, POU4F1, BSPRY, RNF220, GPR183, BTBD7, VGLL3, CDX2, HOXB3, TMEM129, HOXB9, CC2D1B, FOXC1, C6orf15, PPP1R36, TMEM131, CATSPERE, PSORS1C1, LNX1, NEUROD2, NHLRC4, SYDE2, ALX4, TET3, HPS1, CNTRL, RABGGTB, SLC12A9, KIF5C, C11orf42, ALG6, PNPLA8, SLC17A4, MAGI1, FGF19, IHH, P2RX2, B3GALT4, HOOK1, NCOA6, SIM2, PLCD1, COL23A1, CLPSL1, PLEKHA7, ART1, MYO10, LMBR1, NR2E1, EPHA3, PLCXD1, ADCY5, ATP6V0A1, FAHD2B, TMEM150B, SLC5A9, ADIRF, SBSPON, ACTN1, EPHA2, DNAJB6, PRR23C, CLDN14, MNX1, MAFG, LRRC9, PPP1R1B, ZC3H12D, FRMD6, STC2, HMGCS2, JPH1, WDR1, ALPK1, GJC2, NCOA7, CROCC, TNFRSF11A, RANBP3, FZD7, H4C16, CNOT3
Column: 13072_2018_243_MOESM2_ESM.xlsx-VUMC-10_vs_SU-DIPG-XIII_cells-VUMC-10_specific_promoters
Caption: By calling promoter scores that were enriched more than twofold in either H1 or K56**2**  Additional file 2. Supplementary table

Genes (2029): RLBP1, CACNB4, H4C13, CFAP46, OR1N1, UNC13A, TCAF1, TES, GSAP, PRSS56, GCNT3, LYZL6, SLC12A4, ANKFN1, ARHGAP31, NSG2, ATP2C2, HMHB1, ASAP1, ANGPT4, SH3PXD2A, ESR1, OR52J3, HCRT, SGK3, ICAM2, NPFFR2, PIWIL3, FRMD4B, TMEM151B, TCP11X2, AKR1C2, CYYR1, EID3, COL12A1, NXF2, SYT14, BIRC7, GDF3, TANC2, XKR6, C2CD2, ACKR1, XKR4, VCAN, SPINK14, USP54, SH3BGR, HS6ST2, LIPE, ITGAX, TCAF2, TGM3, ANXA2R, EPB41L3, ZSCAN18, ACAN, RGS13, SATB1, PRUNE2, CNGA1, AOAH, RBFOX1, SIGLEC14, NRXN2, GSX1, HS3ST3A1, ALCAM, ODAD2, UMODL1, CELF2, FSHR, SLC6A12, EFHB, CNN1, IVL, PLA2G4A, NCOA1, EPCIP, PRDM5, NCOR2, QTMAN, MAP3K1, GNAS, SLC2A3, TJP1, MAGEC3, PHACTR3, LPL, C1QTNF8, NXPH1, MGAT4C, GGTLC2, HRC, FAM133A, PCDHB5, RAD54B, FXYD2, CNTN1, GUCY1A2, AMPH, BTN3A3, ZNF732, MAP6, IGH, MAS1, NINJ2, FAM90A10, FCRLA, DGKA, LRRC75B, CYP2B6, ZNF843, ZNG1A, MAST2, APOBEC3B, SH3BP1, COL11A1, FAXDC2, FEZ1, ELFN2, SLC7A7, APOBEC3C, PNPLA1, DDO, CIITA, LOXHD1, SPART, SOD3, TAC4, PLPP4, TMEM94, FAM120B, STRIP1, TACC2, DEFB121, MAP1LC3B2, P2RY6, HGF, JAM3, C2orf66, ACVRL1, CDC42EP5, LHFPL7, PTPN3, HIVEP2, ARHGEF12, LAMA1, HSD17B4, OR5L1, SLC7A4, GNG2, CYRIA, COL9A1, APCDD1, RSAD2, EEIG1, PTH2R, TRAK1, DDN, TRA, GAL3ST3, PDE11A, RIMS2, SELENOV, CD93, MITF, SELPLG, CAMK2A, MRTFB, SP140L, NOTCH4, RGS7BP, NT5E, PAQR6, HHAT, TPSG1, KRTAP16-1, GPM6A, GLTPD2, MYT1, DTNA, SLC13A3, RAPGEF1, TMEM273, PLLP, SLC23A2, RGR, HABP2, KCNK10, HMX1, PLET1, GLP2R, GNG7, UCN3, GABRQ, AKAP13, PGLYRP3, SYNDIG1, SLC16A2, FHL5, SMIM18, ZBTB7A, GFOD1, LCE1C, CLEC1A, ZNF90, FAM107B, STOX2, TREM1, SLITRK3, STYK1, PRKAG2, SMAD3, TRIM2, IPCEF1, KCNA2, SH2D3A, SIGLEC8, PGC, RIMS1, PDE8A, DNM3, CHRM5, TMEM179, FNDC1, PSD3, CRYM, LRFN2, DDAH1, HIF3A, ANKH, SOSTDC1, AMOTL2, CCL3, NR0B1, PLCB4, TNFSF8, GPR139, ACSM5, NAV1, SLC8A3, TSLP, MBNL2, VSTM2A, MGLL, FBXL7, CACNA2D1, AJAP1, MEIS3, PRG2, ZHX3, MEI1, RNF175, INSYN1, IDUA, MC4R, ZNF98, LHX2, KLF17, TAS2R46, HES5, RXFP1, KCNA4, GLIPR1L1, CSMD3, CIB4, OR8B3, PLCH1, OR6B2, STAP2, LRRC52, CRISPLD1, TNR, ZFPM2, LRRTM3, IGSF21, COL9A3, IL21R, MAST4, ARHGAP6, PRSS54, AKR1C1, APOBEC3H, NTSR1, DIDO1, ZNF75D, GNAL, ANKS1B, SUCNR1, KRTAP5-4, PRR5L, CREB5, EGFR, LCE1E, SMR3B, SENP8, ADAMTS3, NRTN, FGD3, FOLR1, HPS4, NOVA2, VNN2, MAP3K2, ADAMTS5, ALPK3, CCL11, CELF6, USP48, SEC16B, CDH23, ATP9A, ADGRL3, SMOX, CEACAM7, TRIM38, KLHL42, NOS2, DGKB, FPR1, FYB1, PTGIS, AGMO, EPS15, NOTUM, CD200, C8B, CASP12, GPR83, NFYC, SLC7A2, RUSC2, DICER1, H3C1, HSPB3, TMEM100, NFATC1, CA8, PRG3, SERPINB12, SLC9A9, C16orf82, POTED, KCNAB1, CCDC9B, TMEM9, CXCL6, CDC42EP1, ZNF85, FGF12, FGF17, HDAC4, C10orf67, IDS, EGF, TBC1D3B, SYNE3, NHERF2, UBE2QL1, LINGO1, TRIM29, KRTAP1-1, KHDRBS3, SYT8, SAA2-SAA4, SCGB2A2, TMCC1, CLDN20, ZBED4, ENPP6, VWA5A, NUDT19, HMGCLL1, RBM43, KCNH4, ARHGAP24, EVI2A, OR7G1, SEZ6L2, TIMP3, TNFSF4, AVPR1A, APC2, CST1, LTBP1, WASHC1, PDE4A, SLC26A4, B3GALT5, SLC6A19, DPP6, FHL1, STARD8, ADAM23, ANKK1, TCEAL2, DZIP3, L3MBTL4, TMEM151A, GOLGA7B, LGALS13, ZNF703, OLFM3, EPB41L1, SLC22A2, FAT2, DIPK1C, SPARC, IFNL4, BCAN, TENM1, INAVA, ERVV-1, HNF4G, PRKCD, SEPTIN4, RFFL, PATE1, ADARB2, ZNF208, SDS, TTYH2, NPBWR2, EPG5, YIPF7, MACROH2A2, LIPI, ERBB3, GHR, ATP8B4, ANKRD44, RAB39A, ELAVL3, CACNA1D, NR2F2, ATP2B2, DNAH2, PCARE, ARHGEF6, DCC, FBXO6, TBX21, NPTX2, KHDRBS2, SGMS1, PEX5L, EPHA10, SEMA3A, PLEKHA6, CD3D, LTB, SGCD, SPATS1, TAS2R30, RGS12, BTBD8, GRM1, RUBCNL, ARAP1, CPE, VCAM1, KCNQ5, CEP85L, PRCD, CDH11, ZNF385D, SMC6, FGFR2, MLIP, MYO16, OR4K5, PAK5, DSG1, ANKRD13A, ASXL3, SLC52A1, RCAN1, PCDH15, ADAMTS14, GSTT2, SLFN13, PKD1L2, RASGRP1, NTM, DPPA3, EYA1, LCE1A, DNAH3, KAT7, NLGN3, APC, CARD14, MUC5AC, ITGA7, RASGEF1A, ITPKB, SNTG1, RIIAD1, PDE7B, PLAG1, OR10G3, NKX2-2, GRM2, ATOSA, KCNE1, MAGEB1, LGALS2, CLEC2B, IL12RB1, CACNB2, DRP2, PACSIN2, TBC1D30, KANK1, ALK, CACNG6, PTPRA, CPM, RPRML, CRX, SYBU, CCDC169-SOHLH2, AXIN2, SIAE, PRH1, WTIP, OR2L13, KASH5, FAM43B, LIMS2, TLR4, PRR32, ADAM21, ZNF681, POU2AF2, FPR2, GPR85, PRR14L, SYT6, ANK1, KLRC3, SPRR4, BICC1, TNFRSF19, RAB3C, SLC24A3, ARRDC2, MCF2, TLCD3B, PRSS35, SLC22A3, CHRNA4, GAL3ST1, OR2M5, C16orf89, KIAA1755, LIMCH1, FBLIM1, UGT8, SLC4A1, RAB31, APBB1IP, COL4A6, FCHO1, MEGF10, LALBA, KYNU, KLHL14, BRINP3, TMEM117, PDE6A, NSFL1C, GNAQ, TUBB4A, HS3ST3B1, CYP7B1, PIP, RAI1, EYS, DPP4, SLC37A1, ARHGAP15, ALG1L2, SYNPO2, OR2T5, CEACAM21, TF, PDE4B, MSANTD2, GALNT13, UPF2, GLI3, AKAIN1, CELF5, LASP1NB, TPTE2, GLRX, ZNF730, SVOP, DNAJC6, ADGRB1, FBXW7, RADIL, MAGI2, LDLRAD4, CDH22, PRPF3, PCDH11X, SMPDL3A, USP3, TRIM69, DSEL, TRIM5, FOXO3, CHN2, TRIO, RUFY3, SNPH, NTS, IL33, PPP1R3G, NEURL1, ARHGAP45, FAM135B, INSYN2B, ANO4, SAMD9L, ARHGAP22, DENND1B, PRM3, GABRB2, TIMP4, RUNDC3B, ARMCX4, SLC35F1, SULT2A1, NCOA5, MUCL3, OR2T11, AKR1C3, ADCYAP1R1, TRPC4, ASB17, ANKRD65, SLC13A5, DHRS9, CHADL, XKR7, CCDC60, A2ML1, SIGLEC10, MEF2B, KLK3, SAMD9, LYPD5, VNN1, SERTM2, PTK2, C2CD4D, C6orf58, FAM78A, ADRA2C, TMEM232, TAGAP, OR51I1, FGF10, EPS8, LRRC27, AHSP, HEPACAM2, H4C1, TIMP2, ATF7IP2, SLC12A6, TNS1, GABRE, CTNNA2, APOBEC3G, TRIM64, MYO6, RFTN2, GABRR1, CAMK2D, PCDHA8, LUM, MYO7B, MAP3K7, TAOK3, ATP1B2, AP3B2, SIMC1, KCNC1, MCAM, PYROXD1, STAB2, MACF1, DAAM1, COP1, GAB2, AMZ1, CDH9, CD40, ZNF624, MOG, C12orf76, GJA5, TRPV1, LAMP5, ENPEP, IGFBP4, B4GALT6, INTS6L, ANKRD36B, CHRM3, OBP2B, TASL, C22orf31, PHLDB1, OR6K2, RGS14, ARHGAP23, ERICH3, SOX3, KRTAP5-10, SCN2A, RAPGEF2, GLRA1, KIR2DS4, ZNF727, ARID5B, ROBO4, SYCP1, RGS7, NRG3, ANKRD17, STAR, KLHL32, ITGAL, KSR1, NFASC, RASGRP3, CMBL, SMG6, FOLH1, SHISA9, NTN1, FXYD3, PTPRT, AFP, RTP1, TACR3, DLG1, SLC18A1, MTERF3, DSTN, FGF7, C3orf70, CACNG8, SLFN5, ZNF311, KCND2, BFSP1, USP7, CFHR5, TCF4, WNT7B, MEIS1, CCN1, KRT6A, GLB1L3, ASIC2, GAS2L3, RABGEF1, KIF26B, NAV3, NFKBIZ, C2orf72, CCDC89, CSRP1, ITLN1, MDGA2, ARMC3, TDO2, PDGFRA, DNMT3B, NR3C1, TCF12, OPCML, SGK1, TFPI, GABARAPL1, TMEM150B, MAP1B, HECW1, APP, NDN, C19orf81, C7, SCN3B, TRIM51, ARHGAP21, ITIH5, VGLL2, NCOA4, LRTM2, ARSL, CAPS2, RNASE8, GRIP1, CYTIP, DCHS2, ZG16B, APBA2, ADIG, SPMIP7, GPATCH8, FERMT1, KCNK2, TUBB2A, FHOD3, POGLUT3, PKHD1, OTOR, SCG3, CDH18, TUSC1, IL19, CLEC12B, FAM181B, NPAS4, SLFN11, EDIL3, PRX, SEMA5B, TRPM3, SERPINB8, JPH2, BAIAP3, THSD4, CTSO, PBX1, DOC2B, ZNF518B, LAIR1, SLC12A5, NELL1, IFI16, CSAG3, CD1E, MRC2, HRH2, ADCY5, MED12L, SOX6, KLK5, NECTIN1, MGARP, DSG3, SGIP1, SNAI1, FRMD3, SCN2B, SLC4A10, CPEB1, FMOD, ANK3, OMG, SLC10A2, NMBR, AMY2A, CD226, ADGRG7, RGS8, UVRAG, SOX5, DEFB123, EMP2, GABRA3, E2F7, IGSF3, CCR6, SGMS2, PIK3C2G, TIGD6, IGF2, VPS35L, EEF1A2, RHBDL2, CDKN1C, RFLNA, AOC3, LGALS9B, OR7C1, MXRA8, ZNF112, RNLS, REG1B, C5orf47, NDST4, SHISA6, NFIA, SCN1A, DEPDC5, SH3TC2, MYO1F, CRNN, VWA5B1, PALM2AKAP2, TCEAL7, RESF1, RET, TSBP1, OR2M4, OSBPL5, NMI, FBXW10, CDH19, LRRC74A, LONRF3, RAB38, PCDHB1, TNFSF13B, KCNA3, SNRPN, ASPHD2, LY96, CBLN1, PLEKHH1, MAGEL2, TMIGD2, BCHE, CFHR3, APOBEC3D, OR10G8, OR51G1, ZNF232, DDC, CEP128, TRIM61, FAM149A, USP30, PTCHD4, ITPRID1, ARHGAP32, KCNQ2, LRRC4B, PTPDC1, ANO5, KBTBD12, XPNPEP2, ADGRD1, LRRTM4, PIGR, KLHL4, ESM1, SLC6A15, PTGFRN, ABCA5, TAFA2, GLP1R, ETFB, GALR1, CDH12, NCALD, ITIH6, CCDC81, HEPACAM, PFKFB3, CCND2, RSPH10B, EBI3, TMEM114, C12orf71, BCO1, ZNF560, PWWP2A, KCTD4, SEMA3E, SQOR, PLEKHA5, FAM110A, MN1, USP6NL, SIRPG, OR6C68, SLC5A2, GFRA1, FAM111B, GSDMA, GALNTL6, RP1, RAB11FIP4, PKNOX2, NEURL1B, DPYS, SLC4A4, HAPLN4, ATP10A, LDB2, EPB41L2, CXXC4, UCMA, FOXP2, SHD, TMEM131L, PCDHB14, JPH4, TMEM98, GSG1L, PCDHB9, PRPF40B, OR10G9, OR2T27, FBN3, STAC, PPFIA2, USP28, ZBP1, SLC16A7, NETO1, DAAM2, UGT2B10, SIRAL2, COL5A3, LCE1D, ZNF177, GABRG3, GPR17, PCDHB3, GRIK5, IL1RAPL1, DOCK9, TMEM233, ABI3BP, CYP27C1, OSBPL2, ENC1, DLG2, APOBEC3F, YPEL4, TNIP3, SH2B3, MAP3K7CL, ADAMTS15, RUNX1T1, FRYL, GCNT7, SGCZ, GRIK4, NPIPB7, KCNJ9, SLC38A5, OR51Q1, NPAS1, COL4A5, UCP2, LIN7A, LMO3, MYO15A, SLC17A8, B3GALT2, CEP57L1, TASOR2, SHISA7, CYP3A5, PDZD2, RTL9, YIF1A, OR5B21, CNTNAP4, RNF144A, ELMO1, SFRP2, RFX4, NOL3, RNF222, C1QL1, BACE1, MTCL3, KRTAP6-1, GLYATL1, OR10P1, SPEF2, KCNB1, CDS2, DKK2, GREB1L, ATF7IP, FOXL1, CCDC68, CRYBB1, OAS1, TG, TRAM1L1, ERC1, ZNF574, PPARGC1A, PRND, TTYH1, SLC6A1, GDPD2, NPPA, ROBO1, DUSP26, NR1I3, PRR27, TUB, COL28A1, RUFY4, ATP13A4, PPP1R14C, RDH8, EYA2, TLE4, GPR39, MMP21, IDO1, PLEKHS1, RAMP1, IFI44, GTSF1L, BCAS1, MYH9, LCN9, FAM184B, ITGA4, DNAI3, KIRREL3, SMIM17, TTBK1, QRFPR, HTR1A, RNASEL, MS4A6A, MMP14, ZBTB38, PIK3R5, DACH2, FADS6, SMLR1, DMD, CD70, ME1, TMEM108, NPR1, COXFA4L2, HECW2, GPR176, BHLHE41, ARPP21, TRIM34, ERAP2, ZNF239, APBA1, OLFM2, TTC9B, ABAT, RTN4RL1, MEIS2, OR11H4, CCDC82, ZNF365, OVCH2, SPRR1B, GBP3, PLCL2, SMIM45, ARHGAP19, LIN28B, EMILIN3, LMTK3, SFI1, RPS6KC1, ADAM33, FAM162B, ALDOB, ZFP3, OR6T1, FAT3, ATP4A, AKAP6, OR2H2, SLC8A2, DSC1, PDGFB, REM1, SH2D7, DEFB104B, GABRB3, GNG11, PLP1, SH3KBP1, ABCG2, SLC2A12, RNF128, TCEAL8, THY1, CCL19, GPRASP3, TAFA5, KCNIP4, LPAR1, ROPN1B, SLAIN1, NEXMIF, OR4K14, SPRY3, FGF13, SMIM5, HAPLN3, ROS1, SLITRK5, FOXS1, KIAA0930, TMC2, IFNA10, OR5M1, OAS3, PIEZO2, S100A9, ATP10B, ACSL1, ACKR3, STXBP5, ANKRD55, NBEA, GREM2, B4GALNT3, CLMP, GFI1B, SRXN1, LRRIQ1, ASIC4, C1orf116, PPP2R2D, WNK4, OR5M10, SSH1, DNER, PATE3, WSCD1, KCNA5, SALL3, SMARCA2, C2orf80, KLHL3, ZNF462, IFNB1, TAFA1, KRTAP1-5, IL16, ADGRG3, COX6A2, MYO15B, SOX10, CSN1S1, PCP4L1, PCLO, MMP9, SLC52A3, LRFN5, BEND7, FAIM2, ZSWIM2, PDE2A, PATE4, CSF3R, GRIA4, PISD, UNC5A, HAPLN1, IQSEC3, MATN2, EMB, SLC9C2, LPAR6, MAP1A, CACNA1C, CNNM1, TMSB15A, GAP43, PPP2R2B, ZNF608, NEBL, KRT32, CRYBA4, PGA5, CHRM1, FHL2, ART3, ASPA, ALDH1A1, OXR1, ARMCX1, RAP1GAP2, BTC, NNMT, DYDC2, STMN4, CHI3L1, NYAP2, FOCAD, LHFPL4, SUSD1, TAMALIN, ARHGAP30, CDH2, WFDC5, ADRB1, ADGRF1, FAM131B, GABRA6, PPP2R2C, C1orf198, KNDC1, PLXNC1, PDE4D, LGSN, ACAP3, SSTR3, KCNC2, CCR7, ASIC5, ADGRA1, IGDCC3, APOL6, GGT1, SPNS2, OR2AK2, P2RX7, STRC, GAS7, NUP85, SLC1A1, PRR5, ANKRD30B, INPPL1, OSCAR, SPECC1, SFXN3, SLC12A8, TPBGL, AMOTL1, KRTAP5-9, CYLC2, PRKG2, PF4, CSPG4, PZP, CTSG, CELF4, THBS2, SORL1, MBD3L1, KCNH7, G6PC2, GAB1, TMEM132D, RIPPLY2, SIGLEC15, SETD4, NTNG1, GALNT9, LRRK2, KCNA10, SLA, SLC5A12, CYP2F1, PTGR3, ASTN2, NOTCH1, STXBP2, GIMAP2, BPI, JCAD, LRATD2, HOPX, ITGAV, DDX53, H2AJ, MBD3L4, TTR, CMKLR1, CCSER2, GRAMD1B, SLC26A9, SHKBP1, TMPRSS3, SH3RF2, CPEB3, NLRP11, LUZP2, MPZL3, GRM5, HTR4, CDK5R2, OR6X1, RASSF4, SFRP4, HR, TMEM185A, CACNA1A, ST8SIA1, BCAM, ZNF726, SLC1A6, TRIM22, TTLL11, GABBR1, ZFP2, KIRREL1, ZNF705A, IL5RA, GARIN6, LAPTM5, CFAP107, ST8SIA5, RND1, LCP2, CDH13, VWA3B, PLD3, RAB9A, ANKRD6, ELF1, CLCN4, IGLON5, AKR1C4, CYP7A1, ALLC, BTBD17, CMTM5, ODAD1, PRKCH, RUNX1, B3GNT5, ANGPT1, OR9Q2, SYDE1, GRIN2D, CFAP45, SORBS2, ZNF334, LGI2, NYX, WBP1L, OR2T33, UNC13C, CFAP44, JAKMIP2, IL6ST, TOX2, ZNF536, CHRNB2, ADRB2, NOL4, MYO10, FAM236A, CARD18, KLHL5, ZNRF3, CIMIP2B, RRAGD, SRSF12, JHY, ZNF883, HTR1E, SLC19A3, GRXCR2, SLC22A1, RASD2, EMP3, C3, SERPINB10, OASL, GPC6, PSD, CD209, RPS6KA2, TMEM52B, CALHM1, A2M, SIGLEC12, ASTN1, MUC19, DNAAF4, C5AR2, ADGRG6, POU3F4, ARHGAP33, MMP8, ASB4, GSTM1, KCNJ3, SIGLECL1, L3MBTL1, MC5R, NRXN1, ITGAM, PCBP3, CACNA1S, PTPN5, CLDN22, PLEKHB1, RHAG, SHANK1, HOXD4, TNFSF14, TMEM132E, IGSF23, PRELP, ADORA2A, BMPR1B, BBS9, KCNG4, GRAMD2B, CPLX2, RPH3AL, MYH7B, PCDHB10, PCDHA1, ZNF626, PABPC1L2B, SORT1, RANBP3L, APOD, COL20A1, RABGAP1L, DLGAP3, CELF3, OR8D4, KCNJ15, S100B, SCRG1, COBL, TMEM71, SORBS1, OPRL1, RXRG, NCR1, SLC16A8, KIF21B, XRN2, MC3R, GATB, PID1, PTPN14, HLF, BAIAP2L2, ZIM3, ASCL5, KPRP, POU6F2, ARNT2, APPL2, RIN2, UBE3C, PRTFDC1, ZNF439, FTO, TMEM92, MUC15, C10orf71, KLK14, PLAC9, CCDC171, SYN2, TBX22, NCAN, EREG, FUOM, OR4K15, CPXCR1, DISP3, IL2RG, SHC2, NPL, TMEM35A, PAK3, ADAMTSL2, CLEC4M, AVIL, PPP1R1C, SEZ6L, RIPPLY1, RYR1, MYT1L, PCDH1, ANGPTL1, RYR3, SLC5A8, SMYD1, PTPRN2, FAM209A, MCM9, ZNF257, RGS16, TACC1, CD1B, ABO, TNFAIP6, MMP27, SYNPO2L, SOX18, MYOM1, EVI5L, TBC1D8B, PCSK1, WSCD2, SPON1, HCN1, CNTNAP5, KDM2B, MPZ, SLITRK2, TAP1, ZNF572, MYO7A, FCER2, PLPPR1, NCKAP5, TRIM49, TMPRSS5, CHD7, METTL21C, OCA2, SLITRK4, TMEM207, PABPC1L2A, SRCIN1, AEBP1, NAV2, PDE3A, SYNE1, NXPE1, MFAP3L, KIF19, PDE10A, TNFSF9, PFKFB2, LTBP4, NF1, HTR2A, KNCN, CDH10, TFF3, ISX, ADGRB3, SCML2, TCF15, KCNMA1, IFT122, ASB16, XYLT1, SAXO5, DLL3, PRMT8, CAPRIN2, CRYGD, STEAP1B, KCNT2, GRM4, KIFAP3, OPN5, TTC3, PCYT1B, SULF1, FMN2, TENM2, MAG, CYP4X1, DLG3, CALCR, ENPP2, KIF25, KCNIP1, LGR6, MNDA, CHGB, ASB2, JAM2, SCAMP5, FAM90A7, THTPA, ZNF418, LMO1, KRTAP5-8, ANKRD18B, STK32A, IL2, DUSP16, CST2, CALN1, DPY19L2, EBF4, SGSM1, MIMS1, ETS1, CADM3, IL1RAPL2, SALL2, DEFB118, PLXNB3, CASP1, MUC22, CRISP2, VSTM4, SLC6A14, C1orf94, TDRD12, ANK2, OR2L5, RNF157, DLGAP4, ZNF343, POPDC3, FBP2, KCND3, FA2H, DOK6, CSMD1, CCDC69, ZNF595, AKAP7, TMTC1, GSTM2, RNASE11, MYH14, MVB12B, RASAL3, RASGEF1B, EXTL1, KLHL13, SLIT1, MYH11, MYO18A, DSCAM, CFAP161, SLCO2B1, CD180, PCDH12, ZC3HAV1, MMP12, HS3ST5, SELENOP, ALDH8A1, DAW1, VAV3, RNF152, SHANK2, TCEAL6, MANEAL, GZMA, ADAMTS10, CPEB4, CHI3L2, PTX3, SLCO1A2, MAPK10, RAB11FIP3, GLIPR1, PIK3R1, PPP1R12C, MAP2K4, SCN3A, CBX7, EGFLAM, CD36, NPHS2, NRGN, CSRNP3, ABTB3, SHANK3, TOX, C1QTNF3, ITGA8, MTLN, GRAP, SLC8A1, ST8SIA4, CASKIN2, AADACL4, CHST6, KRTAP8-1, CLDN14, IL12B, PPP1CC, GRIK3, GBA3, MID1, SCHIP1, H4C9, P2RY12, ARHGAP40, SLFN12L, ADAM11, CRHR1, VSIG2, RORA, PCDHB4, CYP4F22, SYN3, IL27RA, GABRG2, PRKCG, CLVS1, CCNB3, CYSLTR1, EPOR, DCX, SYT17, MCTP1, DPF1, CRYGB, SERPINB9, MAPKAP1, OR8A1, CTNND2, KIF3A, LARGE1, ZNF99, PCDHGA10, ECHDC1, FBXO39, TRIM14, CDH20, TMEM74, SERPINB2, DCT, MLN, SLC9C1, FOXP1, KCNJ10, SEMA3D, GNE, PAH, BRINP2, AGAP2, ZBTB20, FXYD5, PDGFRB, ACSS1, ZNF154, IL10RB, ABCC11, NEDD1, EVL, WSB2, LRRC18, ARHGAP9, DAB1, MOV10L1, TCIM, ARHGAP28, DIXDC1, GOLGA6L6, CD19, RHBDD1, KIRREL2, KIAA0408, TENM4, FAM209B, MAT1A, MIPOL1, NUP188, MATK, GDA, SLCO4C1, LEMD1, NDRG4, RASSF8, PRR4, CPNE8, PITPNM3, WWP2, DRAM1, CXCL5, BAZ2B, CC2D2A, LYN, ATCAY, GPR22, ID1, MYH6, BATF2, LRRC4C, TMEM252, AZGP1, CPSF4L, MCF2L, ITM2A, HEXIM2, ABCA6, ASZ1, FAM111A, SORCS3, CHST8, NLGN1, FBXO17, DENND1A, NPY4R, DTHD1, TRPV3, LPAR4, NOX4, OLFM1, SHISAL2B, KCNH3, CCDC152, TDRD7, PKIB, PDZRN4, GLIS3, PDZRN3, MAGEA3, PRAMEF8, AR, TTLL9, RANBP17, RNF111, GBP1, MPDZ, WDR17, HMSD, CPXM1, HDAC9, CCDC149, RIC3, EPYC, VXN, ADAMTS20, CYTH1, ELAVL4, ZNF671, DDR1, ARHGEF28, ZRANB1, KCNJ16, NAALAD2, OR2L2, OR5AU1, C5AR1, OSBPL8, FABP7, ADAMTS2, CLDN2, ASPHD1, C11orf87, GABRG1, CCDC178, SHROOM4, DIABLO, MBP, IGF1R, IFFO1, ACTL10, BICDL1, LGALS9, GAS2L2, TUBA1C, TIAM2, FBXW10B, OR4K13, PMP2, TNNI1, FBXL16, OR4F6, PRRX1, DEFB124, ARAP3, IKBKE, FPR3, PTPRE, PRDM2, NTRK2, CLEC1B, DMTN, OR4K1, GRM7, RASSF5, ERICH4, ANO3, TRIM68, POU3F1, ATP9B, STARD13, PTPRR, SCML4, SRRM4, POU2F1, CXCL1, RADX, CTSS, DTX1, PPP1R9A, SPATA13, FATE1, DNAH9, STARD10, TESPA1, ZNF587B, HDC, NEDD4, ZNF215, FSTL5, BPIFA2, ACOT2, NXPH3, TMPRSS11A, MAMLD1, ASGR1, RIT2, PCDH8, CNTNAP2, PRELID3A, TSHZ3, ZDHHC15, DLGAP1, FUT9, MMP3, HLA-DMB, PGAP4, LY9, PPP1R16B, FRMD4A, GPR19, SDC2, TGM6
Column: 13072_2018_243_MOESM2_ESM.xlsx-VUMC-10_vs_SU-DIPG-XIII_cells-SU-DIPG-XIII_specific_promoters
Caption: By calling promoter scores that were enriched more than twofold in either H1 or K56**2**  Additional file 2. Supplementary table

Paper: PMC6302505 (part 2 of 2)
